Source: Rummagene, which extracts columns of genes from supplementary tables. Genes are given as human symbols even where the study used another organism, and not in the table's order.

Genes (41): ANKRD1 ARHGEF2 ARRDC3 ARRDC4 ASNS ATF3 CDR2 CREB5 CTH CXCL8 DUSP6 ERRFI1 FN1 H1-6 HKDC1 HOXB9 ITGA2 LDLR LIF LURAP1L MAP1LC3B MBNL2 MMP13 MMP2 MMP9 MT-CO2 NCOA7 NFIL3 NOX1 PDGFRA PHLDB2 PPP1R15A PTGS2 RGS16 RIMKLB RPS6KA5 TGFB1 TLR9 TSC22D2 TUBE1 USP53
Column: oncotarget-06-22564.nxml--Gene_symbol
Caption: genes from TLR9-silenced compared with control PC-3 cells. Analysis of the microarray data revealed **2**  Summary of microarray fold-change results between TLR9-silenced and control PC-3 cellsGPR110AGR2RNY5GATSL1SEMA5AAKR1C3PLA2G2ALRRC61SNORD123MX1SECTM1C12orf36SEMA3FERP27CFHANK1FGAMAP4K1PRR15LVGLL1CDH10APOL1AGMOTMEM27PTPN13SH3BGRLREG1AEDARLPCAT1THBS1GCNT4SPINK1IGFBP1GJB1SULT1E1SNCAIPMUC1RGS5CLDN2NDRG1ODAM

Genes (40): ADAMTS6 ARHGAP42 CCDC50 CCDC68 CCND1 CD55 CHMP4C CXCL1 DDIT3 DDIT4 EPHA2 GDF15 GOT1 GTPBP2 JMJD1C KDM7A KLF6 LCA5 LRRC31 MICAL2 MINDY2 PARD6B PHLDA1 PRSS1 PYGB REG4 SAT1 SIK1 SIPA1L2 SKIL SOWAHC SPRED1 STAMBPL1 TAF1A TIMP3 TNFRSF12A TXNIP USP54 VEGFA XRCC4
Column: oncotarget-06-22564.nxml--Gene_symbol_1

Genes (40): ADGRG6 ADPRM AJUBA ANXA1 BEST1 BICD1 C6orf141 CCDC88A CEBPG CHIC2 CLDN1 COMMD3 CSGALNACT2 CXCR4 DUSP1 DUSP4 EMP1 ERN1 ETV5 GK ICAM1 IER3 IL18 IZUMO1 KCTD20 LRCH1 MET MT2A NEDD9 PDP1 PIGA PMAIP1 RAB8B S100P SERPINB8 SIRT1 SKP2 SOX4 TES UBALD2
Column: oncotarget-06-22564.nxml--Gene_symbol_2

Genes (39): ACOT9 AMIGO2 BMI1 CAPRIN2 CHAC1 CLIC4 CLIP1 CPEB4 CXCL3 FOXO3B GABPB1 GADD45A H3C7 IER3 IFRD1 KPNA4 LONRF1 MACF1 MTHFD2 MXD1 NAMPT NEDD4 PCK2 PLEKHG1 PVR RESF1 RHOB RIOK3 RIPK2 RND3 SESN2 SGPP1 SLC7A5 SPX TATDN3 TCP11L2 TNFAIP8 XBP1 ZNF140
Column: oncotarget-06-22564.nxml--Gene_symbol_3

Genes (38): ADGRF1 AGMO AGR2 AKR1C3 ANK1 APOL1 CASTOR2 CDH10 CFH CLDN2 CLTRN EDAR ERP27 FGA GCNT4 GJB1 IGFBP1 LPCAT1 LRRC61 MAP4K1 MUC1 MX1 NDRG1 ODAM PLA2G2A PRR15L PTPN13 REG1A RGS5 SECTM1 SEMA3F SEMA5A SH3BGRL SNCAIP SPINK1 SULT1E1 THBS1 VGLL1
Column: oncotarget-06-22564.nxml--Gene_symbol_4

Paper: PMC4673182
